Paper: PMC11485048
Gene lists read by software from the paper's tables and supplementary files (Rummagene). Names were converted to human gene symbols, whatever the organism studied; row order is not kept.

Column: NA-006-D4NA00483C-s001.pdf-0-PCSK1
Genes (6): PCSK2 PCSK4 PCSK5 PCSK6 PCSK7 PCSK9
